Gene lists read by software from the paper's tables and supplementary files (Rummagene). Names were converted to human gene symbols, whatever the organism studied; row order is not kept.

Genes (2103): H2AC17 NUDT2 ARHGEF2 MIEF2 CEP152 H2BC10 HNRNPDL CRYM RSAD2 RUNDC3B ADM2 FBXW10 SPAAR TMEM97 CERS1 H1-4 UBR7 PARP2 TTLL12 CLGN MFAP4 SERTAD1 ELAPOR2 H2AX MBL2 SDC1 KCNG3 RAD54L CA12 ATP8B4 TLCD3A CENPP XKRX FREY1 PNLIPRP3 PSAT1 TGIF2LX CENPI UCN LPCAT4 MSMO1 BTG4 VEGFC MIDN MAFF SLC44A4 KIF20B RAB26 RPA2 RGS16 BMX ZNF496 TBX3 KRT7 RGS5 ARHGAP11A GPR18 TUBA4A ZNF19 TFDP1 SP140 RPL13A MYO19 TUBA3C STIMATE-MUSTN1 ZNF419 GBGT1 ACSL5 ADAMTS6 NTRK2 SERPINI1 GPR65 RMI2 KRT8 TREH ESCO2 BAMBI HOXA11 POGLUT3 PCDHGC5 CMTM5 ALYREF ZNF768 BBS12 EAF2 FOXC1 PLK1 MICALL2 GAS7 CRYL1 CATSPERQ HASPIN DLGAP5 SPC24 JAG1 AURKA PIK3R6 CALHM5 MAN1C1 CDRT4 LPL CXCR2 SLC44A5 SLC6A6 KCNG2 S1PR1 POLE HOXA3 DHTKD1 ZNF879 ITGB4 ADAMTS20 NOS2 H1-5 CCDC18 PTGS2 CEP72 FICD THEM5 H2AC13 BLK COL28A1 CHAF1B RNF146 ANO3 TMIE UNKL KSR1 RELN SMOC1 RCC1 H2AC25 RPL7 SLAMF7 RRH MCM10 LSM6 ZFP90 ZNF738 CCN4 KLF4 RBPMS2 ITLN2 OR2AE1 DNA2 CDCP1 ZNF585B LRRIQ1 TRIML1 KNSTRN ASB4 ARMH4 RELT EPSTI1 VIT RBFOX3 FAM78A METTL18 MOK CCDC70 VASN ALDH1A3 H2BC8 MXD3 VWF XKR3 NT5M FSIP1 PRIM2 ASB11 LAPTM5 ANKRD22 STAB1 KDM7A ALG10 RPL14 KIF24 C5orf46 ARAP2 ORC1 NUP85 DENND1C PDE9A LGI1 PRLR EPHB3 MAP10 ATF4 TLR1 KRT86 KLHL3 ITK IFI44L CFTR COLEC11 RANBP17 FAM110D FAM86B2 S1PR5 SH3TC1 CDH15 PSD4 H3C13 CABCOCO1 NPTX1 CIP2A TMEM143 KCNH8 C13orf46 NSMCE3 KIF18B TROAP KLHL10 TRAM1L1 NLGN2 LDLRAD2 ARSL TEKTIP1 SIDT1 H4C1 NKX6-1 CAMP SLC9A9 EVI2A E2F1 DPF3 BEX2 GADD45B CT83 TMPRSS11E PUS10 RNF166 MPP7 SNAP25 ANKRD55 MSH4 RPL22L1 VEGFA TIGD2 PZP MYBL1 TOP2A CDC45 SLC16A12 IL2RB LIN7A CALML4 TBCC SPINK5 TRIP13 PRR11 FBXO43 ERMN HEPACAM TXNIP PCDH12 TSPAN19 ZNF713 H4C2 YTHDF2 DEPDC1 NUPR1 SPRR2D HDAC4 CHCHD10 SMS TRPV6 CTLA4 NLRC4 CPAMD8 SCN9A SPARCL1 TRIM8 LOX INPP5A PAICS H2BC17 CDH5 GMPR OMP FSTL3 NCAPH2 ZNF367 PPM1J TNFSF9 RAD54B ACE2 HTR2A PBK TRIQK MYADML2 KIF20A ANKRD1 SLC5A12 DDIT4 ZNF48 MAGED1 ZC3H6 SLC7A2 PCDHGA9 H1-2 LRRC34 PSG9 C17orf107 MVD KATNAL2 CCDC181 PRSS37 FH OPRL1 CENPH BCKDHB COL5A1 RFX4 PBX4 RDH14 ADCK5 C5orf34 ZNF596 BCL2L15 SLC24A5 SACK1B TM4SF19 CABLES2 STIL ZMYND10 BIRC5 CFAP77 KRTAP3-1 NUTM2D POLA2 ZNF582 ADGRB2 ITGA7 SSMEM1 SYT13 LMOD3 ARC DEFB124 EBF4 CCN6 SERPINE1 SYT16 RFC5 LAMB4 AOX1 GJA5 SLC8A1 ANKRD31 ZNF502 LBH EXPH5 FANCD2 BTN3A3 WFDC3 TREML2 SLC26A7 MT1X IL31RA DONSON DSN1 IER3 ERFE SAMD9L ANKRD53 ADAM32 KRTAP19-1 PCDHGA11 SLF1 MYBPC1 CIMIP2C RTTN CALHM2 TMPRSS15 USP44 GPR137C VIPR1 KIF18A SPATA22 CLIC5 HCAR1 GINS2 CSRNP1 AMY2B BMP4 PGM1 CEBPB TACR2 ZNF141 PRKAR1B CDS1 ARHGAP15 S1PR4 CLMB TFEC EFHC2 PCNX2 EIF3E FOXP1 PCDHGB7 CHRNA9 BARD1 UBE2C KIF4A GABBR2 FEM1A ZNF383 WNT5B FIBIN ADPRM BRD4 VN1R1 SLC14A2 NR1H4 PTHLH ABCA12 PLPPR4 ASPG EGR3 FTCD ERP27 SMOX GLYAT SGO1 MAG INPP5D STOX1 IMPDH2 MAB21L3 CHRM2 ZNF501 ZNF469 TTK GSTZ1 DCLRE1B NCEH1 PUS7 ST14 ABCA10 PLAC1 PROM2 TEX13C ADAM21 ZNF488 CENPW SPTB GTSE1 LBP CALD1 C1QTNF7 CSF2 PSRC1 C1orf21 ALDH1A2 LSM2 GPER1 BCAS1 ANGPTL7 CYRIA ZNF695 CYP4F3 ATP10A CDH23 CENPM ACP4 TMC8 ERC2 THSD7A LCE1B HAVCR2 INTS13 TCN1 DHRS4 PDE4B CCDC160 NAP1L3 RRM2 SHCBP1 SH2D1B ZNF563 BBOX1 GIMAP6 HLA-G SULT1C2 SLITRK6 ASS1 OSBPL5 FCGR2A ZNF470 GRAP2 MATN4 PMP2 ADGRF4 H3C7 ATP8A1 IL20 PAQR6 DSC3 SLC22A4 TUBB3 AOC3 IGSF9B TMEM236 TBC1D10C PCDHGC4 PIWIL2 DOCK9 AACS CDKL2 FRY GLB1L3 CDH1 JDP2 P2RX2 QRFP MFAP2 NEMP1 DOCK2 SFN PAXIP1 PDGFC C1GALT1 CENPE PROSER2 CD244 ADCY3 LRRC20 SPAG5 H3C2 FADS2 IFRD1 FGF21 ACOT4 GRM7 ABCA6 BTN2A1 DEPDC4 C1QTNF3 TACC3 HJURP MYO16 CYBRD1 SLC26A4 SERPINB2 CHST15 TEDC2 TPPP3 PEX6 EPCIP DNAH11 NEDD1 ST6GALNAC5 GRM1 MAB21L1 DLGAP1 BRD3 AKAP3 C2orf66 ATP2C2 TGM1 ANGPT4 ZNF763 ATP6V0A2 SLAMF1 TLR3 TMOD1 MMD TAF7L LCA5 DPYSL4 GPR62 SCG5 PACS2 RPL23 ZNF285 RGS4 RCVRN CYP19A1 HNF4A IMPA2 CD34 CCKAR TMEM171 DNM1 ADGRF1 RAB39B PLN STC1 HPX PPP4R4 CDCA8 TPH1 IQUB BRCA1 F12 CPAP ANXA13 CLDN1 TYSND1 SNX21 LDB3 SHC3 GMPS LAMP3 STMN1 SNX22 ZNF772 RBPJL ZNF610 C3orf49 LIMK1 BEST3 OR7C1 GABRG3 HAS3 ZNF273 TFRC GRAMD1C TEX14 CLEC12B S100A5 SLC30A1 PCDHGA7 H2AC12 PKP2 DSG1 CSKMT TTLL7 SIX6 SPATA6 ZNF366 ZFP42 KIF15 WDR38 TUBE1 TRIOBP DAB2 PARVB PCDHGA12 SAXO2 DDIT4L GINS1 ITGB2 RAB39A FCRL6 IGFBP5 FLRT2 ISL2 FLRT1 ACSBG2 SCML1 TENM2 MUC5B CNTNAP3C PRDM11 LASP1NB SLC52A3 CLCF1 ZNF648 LRRC37B DNMT3B STXBP6 NOTUM S100A14 CASP7 FAM81A CREB3L4 TMEM232 HMMR ZNF518A APOBEC3D ZNF843 GDI2 SCAND3 ADO NLRP14 CYP27B1 TOMM40 OASL RMI1 KCNV2 MS4A12 KDELR3 S100P GRIA4 EID3 BCL2L1 ZNF420 GOLPH3L TUBD1 ATP6V1G2 DNAH1 ZNF606 H2BC18 GPR75 SYNPO2 CDCA3 CPLX1 MPP2 KCNS1 CD52 ARHGEF28 NARF FANCM ZNF524 ACP6 CCDC78 KRT34 WEE1 LRAT SQLE SDSL SLC40A1 H2AC16 PPDPFL SLC25A34 ERN1 PKHD1 KNTC1 H4C13 NRP1 ALPK1 CCDC184 SLFN11 MYO1G CENPN MIA2 TMEM154 TMCO6 TRIM22 RANBP1 CLCA2 IL33 COL11A2 CAVIN3 CCDC80 CENPU RFPL2 HSD17B7 TYRP1 FGG TNFSF13B BCHE SACK1D TMEM92 CFAP61 VSX1 SMC1A CD38 MCM4 CYP3A5 NCAPD3 MASP1 TRIB3 WDR90 CPA2 TRIM13 H2BC14 LRP11 SARS1 KIFC1 LCAT PDE5A FBLL1 ZBTB8A CATSPERG FANCF TMPRSS2 BDKRB2 LARGE2 PLXNA4 UBE2T HLF LIN9 JHY TNFSF4 CES3 PTPRR PRIM1 UCHL5 TKTL1 KLHL38 TENT5D ADGRL3 KCNK2 SLC28A3 CHEK1 CD28 UCN2 TMEM170B SKA1 KIAA1210 DDIT3 LYG1 CFAP70 ANKMY1 DZIP1 ZFYVE28 H2AC20 ASNS BMERB1 BLM RTKN2 CCNA2 VSIR POU5F1 NPTXR CMYA5 SPINDOC ANXA3 SLC2A2 PMAIP1 CCDC102B NEGR1 PCDHGB6 CHGA MID1IP1 CEACAM21 CPNE2 KRT79 KCNK6 CCSER1 SH2D3A FAM161A HYAL1 SASS6 COL8A2 NDRG4 ALDH16A1 PNPLA3 PCSK4 RHPN1 ABCD1 MYB NKAIN4 NR2F1 ADGRD1 GPR35 OVGP1 CASP10 VWDE THNSL2 NCAPG2 LRRC8D ADRA1B H4C12 APOBEC3B KPNA2 MED18 SCD5 TMEM86A ABCB1 MTTP H3C12 GPR83 DMC1 ADAM19 SH3RF1 CDT1 RFWD3 RFC4 ANKUB1 NCOA7 TNFAIP3 INCENP BAG5 EOMES SFXN1 TMTC4 CITED4 SDR42E1 ADAMTS8 LINGO2 H2BC4 AFAP1L1 EFS MEIS1 GREM2 CIART SLC16A10 RASA3 CERT1 INHBE C11orf16 ANKRD30B MTFR2 H3C11 CASS4 FYB1 CFH MAP2K6 UBXN10 TNFSF15 GADD45A KRTAP7-1 SCN7A H1-0 FBXO5 RFC3 COLEC12 TMEM200A SPC25 HMGB2 OTUD1 BLOC1S3 NEURL1B DNAI4 SESN3 ZNHIT2 WFDC2 MTBP HSPA2 RABIF PNMA3 FCRLB GUCY1B1 H2BC12 H2BC3 LIMCH1 H2AC8 TNFRSF10D SULT4A1 SLBP THOP1 IRX3 MRGPRX4 PDLIM3 DCSTAMP DAW1 IRF7 KLHL35 AFMID DLG3 ASPNAT MGAM2 POLR3G AFF2 ZFP37 FAM194C ASTN1 PPP1R3C ZNF641 TUFT1 TSLP FAM20C H2BC11 PAPPA2 PTPN22 MARCHF10 TCAF2 EXOC3L1 SMYD1 DNASE2B LPAR2 FAM149A FETUB HAUS1 NPM1 H4C5 GRIP1 ASB8 RACGAP1 TRPM3 LPCAT1 RRM1 DACH1 HNRNPCL1 LIPG FAM216B SDK2 M1AP ZNF415 ZNF329 SETBP1 FAM86B1 SELENOP KNL1 TUBA1B ATP9A SNX5 INSYN2A HTR1D CCL20 PTX3 WDR11 EFCAB6 MTHFD1 NFIL3 ABCG4 GRPR TTF2 KNDC1 CCDC152 PROX1 DCDC2 OLFM1 PPL CDK2 TMEM81 ULBP1 ADAMTS14 MND1 CFAP45 ZNF808 CASP1 SLC9A4 TERT ME3 PLEKHA6 CCDC68 ABCA4 FBXO40 RHBDL1 PEMT TMC4 AMN EVI2B FGF14 H4C4 NOX4 KRT81 TAS2R5 TPX2 SCML2 IL23A PSORS1C1 TONSL FAM9B ZNF467 FRZB ZNF232 CAD HES4 ATF3 ZNF311 ZNF585A H3C10 FIRRM LRRC66 PSCA AVPR2 AMH SPP1 PRDM16 AURKB SHLD1 CKB PCDHGC3 IGSF10 LSM11 P2RX7 AMIGO2 PTPRB FLI1 LRGUK SLC1A2 SLC6A14 CBX4 ATMIN BUB1B SEMA6D APOBEC2 ZNF20 C10orf143 RPL5 CSRP2 NUP188 RCCD1 GPR68 NRTN IRS1 F2RL1 MMP20 CLIP2 NODAL MAP2K2 PDP1 GYG1 ARHGEF1 EXO1 INKA1 ZNF414 PTPRZ1 LIMD2 KLF15 DOCK3 MAL ZGRF1 ABCA13 ATP8A2 RRAS H1-3 NRG2 CRISPLD2 CX3CL1 MELK PALM3 HSPA8 ZNF860 LRP1B KRT80 HSPB3 OLFML2A SLC16A9 H2BC5 KRT75 CTSE PI4K2B C2orf72 GAMT DDIAS KIF12 MT1F KSR2 DMBT1 CCDC148 GLT8D2 TTC39B PDE7A CEP295 MICAL2 HACL1 XDH MCM5 ZNF107 CCNF ARHGEF39 SEMA3A PTPN6 SLC25A52 ERBB4 ATRIP TPBG C6orf141 MAMDC4 C4orf54 NYX HSPA1L NHLRC1 H2BC13 MSH5 CEP55 POTEI POPDC2 HAO1 THRB TES ZNF785 PLEKHF1 BTBD2 CSE1L CFAP251 MMP3 XIRP2 MKI67 COL17A1 PLGRKT TBX15 UQCC5 RIBC2 MNS1 CTNND2 ENDOG TNFRSF25 MEGF10 TECTA ZFYVE21 EPHB6 HGFAC LNP1 CLDN24 BEX1 FAM178B CPB2 NPHS1 PMFBP1 CLTRN DIP2C QPCTL KCNIP4 CCDC87 SPATA9 PMEPA1 ITGB6 KRT17 G0S2 HSPA6 DZANK1 ELAC1 TBL1X ATAD5 BHLHA15 SPRY3 TCERG1L GFRA2 IGFL2 ATP8B3 RAD51B CMKLR2 FILIP1 GLCE TRIM24 UGCG GABRG1 SLC25A1 NTRK3 CD200R1 CD36 OGN TNN WDR97 EPHA4 PIF1 MAP3K6 PCLAF MXRA5 VPS37D RNF6 UNK ZNF93 LYPD6 SLC6A15 C1QTNF1 GZMH CLIC3 C3AR1 SLC7A11 ZNF674 TXNRD3 LMNB2 MARVELD1 IRF6 TEK ARHGAP40 MISP3 YJEFN3 ZNF518B ABCB11 OLIG1 WDR76 LGR5 ELL C7orf25 CHAF1A NGRN GRM8 ST6GALNAC2 UNG MCM7 SMIM31 TTPA MMP1 NDC80 S100A2 PABPC4 TRIM28 CCDC158 ZNF577 ZNF660 MAP4K1 TP53I11 TLR6 FOXP2 BUB1 CDKN3 NUDT8 DTYMK ZNF404 FAM241B AKR1D1 BLMH SLCO1A2 ERICH3 CD274 PTPRE EHD1 DCN COL6A3 ACAP3 BRME1 FGFR3 SLC22A15 YEATS4 PSMC3IP SVOP OMG LCN12 OR10A3 HNRNPAB SMC4 C11orf71 LURAP1L RBL1 CDC20 BCAT1 TUB FAM216A N4BP2L1 TEKT3 RETREG1 KIF22 HAGHL TAS2R3 CCL7 GGCT AGMO CNTN1 RASL11B FAM50B GALK1 RIMS1 CHRNG RIC3 ADCYAP1R1 SIDT2 PDZK1 TENT5B ST6GALNAC3 WBP1L ADAMTSL2 IGSF5 LAMC2 SLC17A9 FOXD4 H2BC9 UHRF1 FCER1G TTC9 LY6G5C SNPH ACSS3 TUBB PLPP6 RBM47 ALDH1A1 CNTNAP2 FFAR3 EPHX4 TFPI PID1 FGD1 AK4 LRRC53 RAD18 ALPK2 DEPDC1B C5orf47 GBP5 PKNOX2 SCN1B PLAC8 H2AC4 ACTBL2 COXFA4L2 KLHL21 ATP1A2 TAS2R4 BDH1 SERPINA1 C9orf40 DENND2A CLSPN ERRFI1 CDKN2C LRR1 LIPH RAC3 CITED2 MAT2A MAD2L1 NCAPG CTNNA3 HUS1B KRT27 SYT3 SDHAF1 POLD1 FBXL6 PKD1L2 RAB33A MAPK4 P2RY1 CCND3 KCNJ15 EMP2 DHRS2 ZNF837 MAL2 MYT1 ANKLE1 LMNB1 FAM111B H4C11 THBD GIPC2 CEL MUC19 GPIHBP1 DNAAF4 H3C3 CAND2 CYSRT1 MCM6 C10orf67 STPG1 GLYATL1 PIP4K2C CDC25A AQP5 SH2D1A SOSTDC1 GLCCI1 C5AR1 SACK1F B3GALT5 IL1A SLC7A1 MSANTD1 CYP26B1 MYRIP COL21A1 MB21D2 HHIP ASIP PDE6A ZNF680 ST6GAL1 RAPGEF3 NCAPD2 DEPP1 ZNF571 RAB7B C1QL1 PIR SLFNL1 RFC2 GABRB3 CHEK2 APLN PKIB ANKRD16 OTUD7A IQGAP2 LFNG ADAT3 ASPM PACSIN3 GRB10 POLR3K NECTIN4 PKMYT1 ZBED3 TICRR DISP1 DCUN1D3 ANKS1B CHRM3 POLE2 ROBO4 SPATA17 PRDM1 CDHR5 RND3 PSPH SEPTIN3 AQP6 FAM161B C1orf116 TMEM132B IL6R CCNE2 GNGT1 FKBP6 TMC1 TPPP MANF DTL BTG1 DCK TNF DUSP6 PLA2G6 MSH2 DCAF16 SCARF1 CTRB1 CSF2RA NFKBIL1 CLDN4 PLA2G5 WSCD1 DDB2 CSTA PLXND1 ETFBKMT ST6GALNAC1 H2BC15 DDX46 GHRL GCNT3 IGFN1 IGFALS ZNF558 XAF1 TIMELESS LMO2 B9D1 TLR5 GFPT2 TMEM216 KRT23 FBXO15 CA13 MARCHF4 KRT14 GCK TG TCEANC DUSP9 EHF NRROS CDCA7L PRKAB2 ZFP62 PER2 ZNF726 FAM180A ARHGAP9 IDI1 THY1 TRAIP PLK4 LATS2 EGR1 CSPG5 TMEM238 GCC1 LIN28A ERLN INHBA KCNK9 IZUMO1R PLB1 CALCR KLHL32 GSTT2 HSD17B14 RORB SLC3A2 CCNB1 ERMARD ANKFN1 HPRT1 CPXM2 KLHL33 JRKL RASGRF1 H2BC26 AJUBA IL1B KRTAP13-2 ZC3H11B ANKEF1 CCNB3 LPO PLCXD2 LYZL1 CYP2E1 TMEM178A PHLDA1 TBX19 OSTN ANGPTL8 DOK3 GDPGP1 CTPS2 SAV1 PROP1 CCDC71L TMCC3 WDR62 TRAF3IP3 PXK GDF15 MRGPRF CTCFL RTN4RL1 NELL2 FANCG NMNAT2 OVCH2 PLEK SAMD12 SOHLH1 COL24A1 ABCA8 PRKG1 LOC101059915 CYP4F2 PAOX XRCC2 TEX13D CCDC81 POU6F2 ADM5 ANLN HLA-DOB TK1 HTR2C CENPQ GGACT FRG2 KRT32 NMNAT1 SPINK1 CTH KLF10 C9orf43 RDH10 ECM2 TLR4 TSC22D3 TRIM62 ZKSCAN7 NEURL1 LYG2 RPL11 KCNH5 MYO5B TMPRSS3 SH3BGR MORN4 SKP2 MYBPHL FAM110B TRIM38 SERPINB5 SPDL1 FANCI CCDC154 MACROD2 CNTNAP3 GAREM2 ZNF707 TAF1L ATAD3A ACKR3 SPX MACIR ARHGAP25 MDP1 SYTL1 CD55 CRYBG1 TNFRSF1B HMGCR PTPN7 HELLS WDHD1 DLEU7 VNN1 HAUS8 PCED1B IL17RE SEC31B PHF7 AOC2 PROM1 AK7 CFAP95 BAZ2B RPL10A IL13RA2 SV2C HECW2 KRTAP2-3 FAAH TBC1D22A ZNF528 KCNIP3 H1-6 HMGCS1 MYLK2 IL20RB GPR146 CCDC180 PANX2 TM6SF1 KCNAB3 POLD3 CHST3 CMC4 TMEM191B ZPLD1 DSCC1 TOR1B GRIP2 TMEM267 OLFML2B ZNF461 TMPO CBS MIB2 PASK MMP17 ACAT2 SMCO4 BRI3BP TUBA1C H2AC14 CDCA5 NEK11 NUSAP1 GJB3 AFG2A DDX11 C21orf58 FSIP2 SREBF2 VCAM1 DHFR ENKUR ENTREP1 RCOR2 MCRIP1 H2BC6 HEXIM1 FHIP1B TRIM7 MCTP1 APOL6 SLC8A2 UNC13D FRAS1 SGIP1 CD163 ZSCAN9 SPIRE2 HSPB8 H1-1 THAP2 ACSM4 GDF9 TMT1B ODAD3 CLCN4 CYB561D1 OR10A6 TBC1D2 CHMP3 CCDC138 NYAP1 MAGEC1 SSC4D ZNF248 FSTL4 SERTM2 SUN3 BTBD9 H2BC7 SMPX ERCC6L ZWILCH PCNA PLCXD1 CXCL11 DNAJB5 MMP11 ZWINT PGLS FUT1 CDC42EP3 ANGPT2 NCAPH FHIP1A ADCY10 PLD6 SLC6A4 GP6 QARS1 PARS2 RXFP4 EPOP C7 PPP1R3E SHANK3 C3orf80 SLC38A1 STX11 NTNG1 CHRM1 CDK1 ZNF391 DUT ORC6 HOXD3 MOCS3 LIMK2 SPOCK2 PDZD7 KRTAP1-5 SPRED3 CKS2 BTC MYOM2 SDS DPF1 LONRF2 XRCC3 GFRA1 MCM2 MAMDC2 MCM8 ZNF334 BHLHE22 SYT8 HIP1R EGR2 INSIG1 SLC6A9 POMGNT2 ALDH3B1 DMRTA2 SCML4 PRSS27 ZNF449 TOX DHRS4L2 MYT1L CPT1B ADCY5 CENPK BAHCC1 PRIMA1 AKNA ZNF519 CYP39A1 PIK3R3 DAPK1 CENPA PARM1 H2AC11 THEM6 FAM111A GNG4 PIK3CG RBKS PTMA TESPA1 CARD9 MYH15 PHF19 SLFN12L CLSTN2 ITPRIP CCPG1 CEBPG MAD2L1BP PPP1R15A DNAH12 CD53 MYOM1 PRC1 PARPBP CDC6 GRIK3 STAT4 ADSS1 FANCA AFAP1L2 EZH2 AREG TLR7 LSMEM1 GJC3 EN2 NPPC CCNB2 TAS2R38 CNIH2 CRYBG2 H4C6 RECQL4 HSPA13 TRIM51 RHOBTB1 RAB4B RHBDD1 PRKCH SHROOM3 TMEM100 GINS4 TRPM1 HROB SARM1 ATAD2 OAZ3 OLAH FCGR2B KLF5 ABCA9 MANSC1 PECAM1 H2AC21 IFIT2 LARP6 PIMREG FKBP4 DCAF4L1 SAMD13 LOC389831 GLIPR1L2 CCNE1 TCP11 KIF2C VAV2 EYA2 NUF2 CNTLN IDH2 LOC102724560 MASTL TNFAIP8 TMEM240 BAIAP2 SESN2 CDC25C GRIN3B DIAPH3 TMED7-TICAM2 PHTF1 GATD3 RAB43 HCLS1 TRIML2 SPTA1 STC2 RIMS2 ART4 TUBGCP5 E2F8 H2BC21 ANP32E SCIN SLC6A20 PNMA2 H4C16 RPL3 FNDC10 RAD51 NFATC1 VWA2 MACC1 ZCCHC8 GDAP1L1 POLQ ZBTB42 SLC6A13 PKN3 GOLGA6L10 GOT1 GRIN2C ARMC12 H4C8 GABRE MMS22L ZNF613 TPRG1 ESPL1 ACAN ACTA2 C22orf15 KLHDC7B TNFRSF13C EEF2K QPRT TIGAR CCDC141 NEB CBLN3 PFKFB4 ECT2 TPRN NEBL NEIL3 LRRC45 RASD1 MCM3 ZNF620 OIP5 CBX3 SECTM1 MAP3K21 RAD51AP1 ZNF382 HSPD1 IER2 GLRB ZNF534 TSPAN2 NAT1 SFXN2 TP53 SLC61A1 RUNX1T1 ACSM3 BORA TP73 TBX2 CUTC CDKN1C SCNN1A DGAT2L6 SYNE1 ASF1B HAPLN2 MYBL2 H4C3 CD33 CILP2 APC2 PDGFA GMNN NLRP10 KIF11 FOXD4L1 SKA3 C2CD4D HOXA13 PELI1 TMEM139 G2E3 ZXDB HPSE2 GP1BA CNTNAP3B PPP2R3B IL18R1 DOLPP1 SLC7A5 CHAC1 HSF2BP ADHFE1 TWF2 COL3A1 CENPV SIRT4 RPE65 CDCA7 VASH1 NUAK2 ARL6IP6 TUBA1A TNFRSF8 KIF21B E2F2 RARB NWD2 NASP GCNA HPGD SNCAIP SLITRK5 LRRC73 FADS1 GSPT2 IL3RA TMEM225B MAGEB6 COLQ CP WBP2NL LRP8 SAMD1 SYT1 BCL10 CNGA1 HYDIN LRRC39 KCNQ3 RASGEF1C C1orf115 ZIK1 ATP5MF-PTCD1 REXO5 CRTAC1 ATP6V0D2 PYROXD1 ZNF333 H3C1 DCST1 CLCA1 CDRT15 ELAVL2 H3C8 CRTAM GPT2 CNR1 CCR1 MSH6 CXCL2 AGT RAB27B
Column: media-2.xlsx-A101D-Unnamed_0; media-2.xlsx-A101D-gene_id
Caption: 2580 genes altered with a change of more than 2X (1545 up and 1035 down)(**Supplementary data**)

Genes (2110): CDC25C CDK2 ZNF496 ERRFI1 CD274 CBS PBX4 SPDL1 MCM4 NFKBIL1 ARL6IP6 MCM3 SNPH LDLRAD2 PTPRB ADRA1B FBLL1 WDR62 CEP55 SLC14A2 RCC1 GADD45A TNFSF9 RASGEF1C BDH1 ADCY10 MYOM1 SFXN1 ERMN YEATS4 WBP2NL COL3A1 SLF1 SDHAF1 AFMID GFRA1 EN2 CHAF1B H2AC13 SOSTDC1 DAB2 TENT5B WFDC3 MOCS3 FANCM FAM111B BCL10 SH2D1A SACK1B TMEM92 PCED1B ZNHIT2 ZFP42 C2orf66 H4C8 MED18 GPR65 RXFP4 PTPN7 SLC8A2 CIP2A WDR90 SLC61A1 CCDC87 TOP2A NOTUM SHROOM3 ZNF48 C7 ARMH4 NUP85 ERFE GDF9 CMTM5 SCML4 MDP1 LAPTM5 AFAP1L1 CYP4F2 LMNB2 RAB26 SH3RF1 ZNF680 CSF2RA ZNF606 INSIG1 DCAF4L1 TTF2 ZNF648 FAM110D MELK HTR2A TRIM51 LRGUK SACK1D GABRB3 GP6 MAP3K6 ST6GALNAC5 TMEM216 CLSTN2 C1QTNF3 SH3BGR THOP1 ITK CCDC71L CLGN LATS2 H2BC7 ASB8 ATP2C2 KSR1 DPF1 PSMC3IP GINS1 VASN MAP10 CHGA KRT75 RIC3 SPOCK2 OLFML2B CENPP HAS3 ERN1 HLA-DOB ALPK1 SPAAR YJEFN3 CD200R1 UBE2C RBL1 HNRNPCL1 TMEM225B HDAC4 S100P TSPAN2 H3C7 KRT8 EPHB6 SLC7A5 MASTL ZNF382 IL20 KRT81 H4C11 SIX6 ST14 DUT ASPM CCNF CP PTPN6 CHRNA9 NCAPG2 FOXP2 ADAT3 NLRC4 KRTAP7-1 CREB3L4 CES3 CRYM OR10A6 CEP72 H2AC14 H2AC17 ZNF415 ACKR3 FCER1G MAGEC1 ABCA4 H1-3 XIRP2 MYH15 TPH1 ZSCAN9 ACAP3 TMT1B RPL23 PANX2 ZNF713 ZNF695 GABRG1 DCSTAMP TMEM178A ART4 ETFBKMT MAGED1 TLR6 TUT1 HOXA3 IL31RA LSM11 REXO5 MND1 TACR2 STC2 ZNF785 PDP1 LOC389831 ANGPT4 GPIHBP1 DMBT1 MMP17 TECTA PPP4R4 EPCIP LOC101929773 PPP1R3E CCDC18 F2RL1 FAM216A NKAIN4 H1-4 PLGRKT H4C4 GBGT1 PARVB RAD51 IER3 ZNF768 NCAPH CENPN C10orf143 SPATA9 TP53I11 ACE2 C11orf16 DZANK1 MCM2 BCHE ZNF461 LASP1NB KRT79 B9D1 PCDHGA7 NKX6-1 PCDHGB6 RAD51AP1 KIF20B ZFYVE21 ACP4 RAB27B DUSP9 FBXL6 EHF DZIP1 NELL2 CRYBG2 GRIP1 RAD54B QRFP NRTN HSPD1 NUF2 SDC1 PPDPFL PRKAB2 HGFAC NASP AFF2 ABCA8 ME3 AK7 CCDC180 TIMELESS SPINK5 HTR2C GP1BA FLRT2 RDH14 H4C6 OGN NCAPD2 FAM216B ZC3H11B SHANK3 APOBEC2 CIART LPAR2 GRIN2C CENPA PCLAF LNP1 DGAT2L6 LARGE2 FAM86B2 CYB561D1 CRTAM BLM TNFSF15 XKRX DNASE2B FGD1 RORB HPX MSH2 EFS GNG4 EPHX4 CALML4 HOXD3 ZNF334 CHRM3 CTRB1 ATAD3A HOXA13 ARHGAP11A CFTR DDX46 H1-6 NEMP1 CKS2 PTGS2 DNMT3B IDH2 CEP152 RRM2 NEURL1 NPPC SCAND3 ATF4 FCRL6 SLFN12L ABCG4 SPATA17 LPO SSC4D POLQ OAZ3 KIF22 MYT1L CHAC1 MPP2 BCAS1 XRCC3 MATN4 TCP11 KCNIP4 ERICH3 LIMCH1 PBK CENPM PEX6 ZNF248 LIPG SLC6A6 GRAMD1C MAMDC4 VCAM1 KLHL35 KRT32 RRH FOXP1 RIMS1 TGM1 ST6GALNAC3 AVPR2 CUTC PRKG1 SLC24A5 DHRS4 CCDC152 ADCYAP1R1 LIN28A NTNG1 THRB SESN2 PAICS GALK1 BORA TUBA3C ZPLD1 CDKN2C ZNF285 CDCA7 CLDN24 PLD6 PROM1 SCARF1 ATRIP GINS2 KIF20A ZNF107 TPX2 H2BC3 AURKA SLC16A10 THEM6 GDPGP1 ACSL5 SDSL ST6GAL1 GLYAT C10orf67 H2BC9 YTHDF2 BLK PLEKHA6 NODAL ANKRD22 TBC1D22A KIF18B LYPD6 E2F8 RELN POLD3 ZNF585B S1PR1 SYT1 ZNF808 SLC44A4 P2RY1 CCNE2 SPAG5 RCOR2 GADD45B STX11 NDRG4 DNAI4 SEMA3A H2BC15 AOX1 PSRC1 DHFR CD163 MT1F E2F2 TNFSF13B ANKEF1 NEURL1B EXPH5 POU6F2 LOX ZNF501 NUP188 VSX1 HYAL1 DDIT4L KIF11 ARHGAP9 H2BC17 FOXC1 NTRK2 OSBPL5 OLAH HAGHL DDIT4 MYBPHL AK4 TIGAR PCNX2 TTK ZNF596 COL8A2 CCDC184 TMEM267 CEL GCK GNGT1 POLE2 SERTAD1 CYSRT1 TTC39B BIRC5 DNM1 MAT2A TPPP3 H3C13 ATP8A1 PKMYT1 CLMB H2BC11 FTCD DEPDC4 CRYL1 MCM7 TMPRSS2 ARHGAP25 LMO2 MCTP1 EIF3E ZNF367 JAG1 SLC25A52 UCN2 ZNF391 PDE9A FFAR3 AOC3 HELLS ATP9A KRT86 FBXW10 HNRNPAB ASF1B ARHGAP11B ZNF524 DSC3 NT5M H2BC12 BHLHE22 SPINK1 SCN7A UGCG FRG2 PIK3R3 CATSPERG CHMP3 PELI1 BTG1 RPL10A H4C1 SMC1A KATNAL2 MIB2 KIF18A POLE HSPA13 HSPA6 TAS2R3 IGSF5 MXRA5 S100A5 RHBDD1 ZNF449 P2RX7 KIFC1 RPL7 SGIP1 LURAP1L IL20RB HSPA1L ADAM19 DAPK1 ADAM21 SKP2 FNDC10 ERLN AMIGO2 ZNF610 SLC7A1 GRIK3 TPRN POGLUT3 RUNX1T1 GJC3 IL17RE PRR11 FAM194C SLC22A15 CPB2 TOMM40 ATP6V0D2 ORC6 TFRC SLBP GFPT2 C3orf80 SP140 ALDH1A1 MYT1 SLC8A1 CENPE ZNF488 THY1 PCDHGC3 CXCL11 TNFAIP8 PCDHGC5 MYB LRRC66 SCN1B LONRF2 GMPS COL21A1 BAZ2B CLCA2 C6orf141 TBCC BTN3A3 NLRP14 MARVELD1 RFX4 SPIRE2 DIAPH3 ZXDB H2BC14 CYP27B1 STIL STXBP6 KCNG3 ADAMTS6 FILIP1 ZNF404 FRAS1 CENPW IGFBP5 NYAP1 CCDC70 H3C12 NOX5 CHRNG DISP1 ARHGEF2 WSCD1 FREY1 PIR TLR7 MAP4K1 IMPA2 CA13 GRIN3B ATP8B4 CDKN1C BRI3BP DNAH1 LRRC39 CMKLR2 BRME1 FETUB MAP2K6 FKBP6 LAMC2 SVOP ANO3 DOCK3 GPR75 S100A14 NYX N4BP2L1 LRAT PRIMA1 PMEPA1 NEB VIT SREBF2 TMC8 KRTAP1-5 GOLGA6L10 OVGP1 DDX11 SLC38A1 TTLL7 CENPK VAV2 ZKSCAN7 BHLHA15 C5orf34 ZNF329 MACC1 HROB TKTL1 FGFR3 H2BC5 TMPRSS15 CCPG1 GLCE TRIML1 NWD2 TMEM238 CYP39A1 ASNS COL5A1 CDCA3 PHF7 HHIP ARHGEF39 RPA2 H3C8 CNTNAP3C IDI1 PLAC1 MID1IP1 DDIAS TRIM22 C1GALT1 NCAPD3 FUT1 LIPH KIF4A TOR1B CXCL2 AMH TRPM3 RPL5 COXFA4L2 CNTN1 DPYSL4 H2AC12 ZFP90 UBXN10 BTBD9 MYRIP CCDC160 RFC4 NEGR1 FOXD4 SPRED3 AHRR H1-5 KIF2C ARHGAP15 PRC1 MYBL2 FGF14 RFC5 USP44 RCCD1 RASL11B FBXO5 FAM81A CRTAC1 BAIAP2 ECM2 SFXN2 PDE7A ALDH16A1 ZNF470 TMCO6 FAM111A HASPIN CHEK1 ASTN1 RAPGEF3 LMOD3 RNF6 PRKCH CD36 LSMEM1 ANKRD30B TLR1 VNN1 RAB39A AGT NPTXR NCOA7 MYO1G CSRP2 CEACAM21 ABCA13 ASPNAT BCL2L15 AMN DCUN1D3 IRF6 SKA3 SHCBP1 NFATC1 H1-1 ARAP2 ANKS1B TEKT3 ADSS1 PHF19 HMGCR ZNF879 ASS1 CDH5 NARF ZNF843 CLIC3 TBX2 TBC1D10C HPSE2 C1QTNF1 CCDC80 GLCCI1 H2BC26 PARPBP RGS4 BMX RAD51B TMC1 DEFB124 FIRRM INTS13 ZNF518A CMC4 GFRA2 KNSTRN AJUBA RPL22L1 FCGR2B RMI1 HACL1 ALPK2 NUDT2 CDRT4 SLC1A2 ABCA6 FAM9B AQP6 CLCF1 LIN7A PACS2 MARCHF10 LIMD2 MGAM2 WEE1 C3AR1 BAG5 SLC17A9 NOS2 STAB1 PCDHGB7 ANLN PZP QPCTL GIPC2 SCIN NPHS1 CDH23 RAD18 H2AC11 FGF21 VIPR1 RFPL2 GGCT ADM5 ENTREP1 IGFL2 GREM2 ERMARD SLC25A1 VEGFA C11orf71 PRDM1 DNAJB5 ITLN2 GPR83 KLF4 RAB33A NMNAT2 TNN RDH10 TEX14 MYADML2 KLHL10 SNX5 CD28 S1PR5 CASP7 RANBP1 NTRK3 CHST3 CYP2E1 LCA5 INKA1 MCRIP1 TMEM143 TTPA CDC6 INHBE ZMYND10 CTSE IRF7 CNTLN GOLPH3L ZNF761 GIMAP6 WDR11 TIGD2 IL3RA ADGRF4 DENND2A DCLRE1B KIF24 ESPL1 H4C5 PCDHGC4 KCNJ15 PKD1L2 TCN1 ROBO4 VASH1 IFI44L FEM1A TEX13D KPNA2 LRRC73 SDS NR2F1 CENPV ELAPOR2 ALG10 GABBR2 PTPRE TRIM38 TRIB3 CFAP45 LRR1 TNFRSF8 C1orf21 SLC52A3 MAB21L1 H2AC25 RASA3 CSTA POPDC2 NEIL3 BBOX1 OTUD7A RAB7B CD34 ZNF641 CTPS2 TNFAIP3 SPC24 RBFOX3 PARP2 GPR18 CASP10 RPL14 EFCAB6 MAPK4 ANKUB1 PDZK1 PYROXD1 RFC3 H3C3 TRIOBP HEPACAM POU5F1 SDK2 MB21D2 INCENP KCNV2 ADCY5 GPR62 SAV1 MRGPRX4 SFN KDM7A GRB10 CSRNP1 APLN BTBD2 COL11A2 RPL11 ARSL CHRM1 RRAS PABPC4 ANKMY1 CABCOCO1 PALM3 GHRL PRSS37 KRT80 H2AC8 HOXA11 TRIQK TM4SF19 CABLES2 TRIML2 NPM1 BCKDHB NPTX1 TPPP NLGN2 ALDH3B1 SPTB OMG RHOBTB1 MEIS1 H2AC16 TCEANC C1orf115 KRTAP13-2 ITGB4 STPG1 COL6A3 CCNB1 GPER1 BEX1 C5orf47 PMP2 TFEC C21orf58 TAS2R4 SELENOP AGMO H2AC21 PDGFC MORN4 SLC2A2 TRAM1L1 ATP10A ANXA3 CNTNAP2 TLR3 SYNE1 C17orf107 TRIM62 C9orf40 CDC25A ACAT2 PKNOX2 TMPRSS11E INSYN2A LARP6 IL1A ADCY3 SYTL1 CSE1L PKP2 BAHCC1 ZFP62 HNRNPDL TBX19 LIMK1 KCNH5 NFIL3 RMI2 MRGPRF ANGPT2 TUB ARMC12 FH GRM7 RASD1 ZNF772 MTFR2 KIF21B SPC25 IFIT2 NAT1 RBM47 MICAL2 HSPA2 ERCC6L HLA-G C1orf116 C2CD4D DNAH11 EGR2 NRG2 ADGRD1 PTHLH TMEM236 THNSL2 ZBED3 ZBTB42 KRT14 NCEH1 FADS1 OLFM1 ITGA7 FRY CNIH2 LBP ANKFN1 LINGO2 KSR2 DEPDC1B C5orf46 TEK MS4A12 CILP2 GGACT STC1 FAM78A DOCK9 FAM149A CPAP CFH PRDM11 TCAF2 CLCA1 UBR7 NEK11 CD55 MICALL2 MISP3 MSH6 CPA2 FCRLB LRRC34 PRLR MAGEB6 ZWINT BAMBI RGS16 PAQR6 ABCD1 SUN3 MKI67 TRIM28 SMOX MSMO1 LRRC8D IQGAP2 SERPINI1 OLIG1 THSD7A ZNF333 H2AC4 FKBP4 TMPO SERPINB2 NAP1L3 IZUMO1R DHRS2 SLC16A9 MFAP2 OR10A3 EPHA4 PLPP6 MANSC1 PAOX ATF3 SMOC1 G0S2 MAP3K21 CARD9 FSIP1 LDB3 CDH1 SOHLH1 TG IFRD1 ORC1 LRP1B SLC6A15 ADAMTS14 KLF10 C13orf46 ISL2 GATD3 HSD17B14 TPBG PGLS SULT4A1 NEDD1 SCML2 MTBP MASP1 NUSAP1 RNF146 CCDC81 TERT HMGB2 QARS1 PFKFB4 TMEM200A CSKMT ADAMTS8 CBLN3 DNA2 MAN1C1 TONSL EHD1 CYBRD1 CCND3 FIBIN GUCY1B1 CDC42EP3 IL23A TES RTTN TICRR TAS2R5 RCVRN CD244 CD33 XRCC2 COLQ TRIM24 MOK C1QTNF7 FAM161A ULBP1 TXNRD3 ADM2 WDR76 PLEKHF1 COL28A1 PIWIL2 CCR1 HSD17B7 HSF2BP UBE2T MUC19 TRPV6 ACTA2 PKN3 ZNF558 H2BC8 KIF15 SLC6A4 GABRE CEBPG CLIC5 MACIR POLA2 PECAM1 LRRIQ1 CALHM2 ST6GALNAC1 EZH2 ZNF311 PLXND1 EVI2B HEXIM1 LAMP3 UNK PROX1 TBX15 SLC40A1 CERT1 AREG ATAD5 TMIE FLI1 IL2RB PSPH MFAP4 LIMK2 SLC6A9 CKB GPR146 ELAVL2 RACGAP1 TENM2 DMC1 TMEM240 FANCG CYP3A5 ATAD2 ZNF518B LBH POMGNT2 CLDN4 GPR35 LPL SLC16A12 ABCB1 PRSS27 SKA1 QPRT ZNF502 GRAP2 INPP5D PRIM2 ENKUR HAO1 POLD1 CCL20 ACSM3 HJURP SYT16 C3orf49 B3GALT5 WFDC2 SERPINE1 RPL13A ZNF528 SLC22A4 BUB1B INHBA NGRN CENPU CCNB2 SLC6A13 NPEPL1 TUBB3 GPT2 BEX2 SMPX FAM161B ARHGAP40 TNFRSF1B SH2D1B MANF PIMREG MAL2 CNGA1 DTL TNFRSF10D CYP19A1 ANKRD16 LYZL1 ABCB11 KRT23 ACOT4 SPTA1 EFHC2 CEBPB PTX3 KRTAP2-3 EEF2K RAC3 KLHL21 ALDH1A2 LPCAT4 FBXO43 SLITRK6 MAMDC2 TRAF3IP3 H3C10 CRISPLD2 LFNG EPOP NUAK2 ZNF674 H2BC4 PAPPA2 LRP8 CCNE1 POTEI TLR4 ZNF273 ADHFE1 SQLE PSCA SCD5 CAMP MTTP SH3TC1 PARM1 THAP2 CITED2 BMERB1 CYRIA EGR1 TMEM191B OSTN BCL2L1 ZNF383 CCDC68 IQUB BLMH DSCC1 CNTNAP3B CPAMD8 TWF2 CCSER1 COL17A1 GCC1 APC2 GRIA4 BMP4 SNCAIP SAMD13 SLFNL1 CDRT15 OTUD1 CENPI FBXO40 AOC2 MMP1 TMOD1 ANXA13 AQP5 ZNF726 PLXNA4 SACK1F CASP1 TP73 CHEK2 NLRP10 GDAP1L1 DENND1C DOCK2 TRAIP KDELR3 CCNB3 EVI2A CX3CL1 LRRC20 GPR68 CDKN3 RANBP17 AFG2A PNLIPRP3 CD38 SLC9A4 IGSF10 HSPA8 RBPMS2 BEST3 TUBA1B TMEM97 CPNE2 LPCAT1 IL6R MVD AKAP3 CNTNAP3 PID1 DLGAP1 BRCA1 IL13RA2 SLAMF1 TYSND1 TBX3 ECT2 KCNG2 TUBA1C SCG5 KCNS1 MAP2K2 TYRP1 LYG1 FHIP1A PCSK4 SDR42E1 METTL18 XDH HES4 PPP2R3B SERPINA1 WNT5B KNTC1 GYG1 ENDOG ZCCHC8 CCDC141 TMEM171 TMEM81 TRPM1 SLC7A11 AKR1D1 PNPLA3 CNR1 ASPG FAM86B1 NR1H4 BUB1 PTPN22 PNMA3 AACS G2E3 SHC3 GOT1 PIK3R6 SYT13 DNAH12 GAREM2 FSTL3 MIA2 TM6SF1 TFDP1 KLF5 HTR1D DCDC2 ZFYVE28 GMPR PI4K2B THBD FICD GSTT2 ZFP37 GDF15 ABCA9 LRRC45 VEGFC CAD HPGD SPARCL1 SETBP1 TREML2 CIMIP2C ARHGEF28 IRS1 GSPT2 TMCC3 COLEC11 RSAD2 LSM2 ELAC1 PCDHGA11 BLOC1S3 PRIM1 FANCF EMP2 MYLK2 HCAR1 THEM5 EID3 LIN9 ZNF707 KLHL23 APOBEC3B DOK3 MAB21L3 H2BC6 ZNF582 PER2 FRZB TUBB S1PR4 LGR5 KRTAP3-1 IMPDH2 BRD4 PDE5A TMED7-TICAM2 UCN GZMH CDCA8 SMYD1 P2RX2 SIRT4 SLC44A5 RABIF SH2D3A LAMB4 PLB1 TEX13C SCML1 TLR5 ZNF141 DACH1 MMP20 PPM1J PLPPR4 SULT1C2 PSD4 IER2 IL18R1 TMEM132B MMD RUNDC3B EAF2 DEPDC1 MTHFD1 ZNF467 IGFALS ADAMTSL2 XAF1 FAM110B TREH ANP32E CPT1B PIK3CG MYBL1 DHRS4L2 FAM180A CT83 ASB4 C4orf54 SV2C NRP1 H2BC10 PMFBP1 NUPR1 PCDH12 RBPJL SGO1 PHTF1 ZNF620 TUBE1 UQCC5 DUSP6 SLC7A2 TUBA1A NMNAT1 MCM8 POLR3G CFAP77 MIDN MSANTD1 ANKRD53 CTNNA3 PLEK SEPTIN3 SMIM31 RFC2 NRROS SECTM1 PROP1 TMC4 KCNIP3 C5AR1 CLCN4 OASL PDZD7 SMC4 SIDT2 SCNN1A SPATA6 KLHL33 RTKN2 ZNF563 CPLX1 NDC80 KNDC1 RRM1 NCAPG LRP11 SLCO1A2 GDF1 SAMD9L STIMATE-MUSTN1 C1QL1 SYT8 RHPN1 KRT27 GLIPR1L2 RPE65 ANGPTL7 TUBGCP5 FAM20C HYDIN DCAF16 PDE4B RND3 TMEM139 CDCP1 PPP1R3C GRPR INPP5A BTC DIP2C CPXM2 EXOC3L1 TCERG1L AKNA SPINDOC ACP6 ZNF837 COLEC12 BRD3 CDC20 LCN12 CDHR5 H2AX LRRC53 CDCA7L ACSM4 PASK SARS1 KRT34 VWDE KNL1 SLC26A4 H3C1 PIF1 GAMT ADAM32 ZNF577 H2BC18 CTCFL S100A2 FANCI WBP1L SESN3 XKR3 KRTAP19-1 ERBB4 CDK1 ADGRF1 CCN4 DDB2 RAB4B WDR97 CATSPERQ TROAP ATP5MF-PTCD1 SNX21 KLHL3 ZNF232 ATP6V0A2 CDC45 CLDN1 H3C2 KIAA1210 TXNIP TLCD3A C9orf43 ATMIN ANKRD55 H4C3 CCDC148 ATP6V1G2 GBP5 KCNH8 TGIF2LX CITED4 SLAMF7 OR2AE1 FANCD2 TMEM232 GRM1 COL24A1 MMP11 ADGRL3 EPSTI1 TP53 ZIK1 TSLP CLEC12B MBL2 SMCO4 PARS2 MCM6 MACROD2 H2AC20 CFAP61 TACC3 SYT3 KLHL32 PRDM16 ZBTB8A TAS2R38 DCST1 TMPRSS3 CHAF1A ZNF419 DTYMK RARB ZNF660 BBS12 EBF4 SPRY3 GLYATL1 LOC101059915 CYP26B1 ASB11 E2F1 GAS7 FGG DHTKD1 OMP ABCA10 PDE6A TMEM100 MEGF10 KRT17 TTLL12 IGFN1 ST6GALNAC2 CBX3 RIBC2 TOX TRIP13 NEBL HUS1B TSPAN19 TAF1L TK1 RGS5 ERC2 PKIB CDH15 RNF166 ITGB6 CCDC181 SEC31B VWF CDCA5 ZGRF1 GDI2 MT1X IL33 MMS22L LCE1B ADGRB2 STAT4 CD52 RASGRF1 IL1B SARM1 HNF4A STMN1 ATP8B3 KLF15 MUC5B ITPRIP MARCHF4 PIP4K2C ERP27 KCNQ3 CCDC78 DMRTA2 H1-2 HMMR CHST15 ASIP HLF CCDC102B CAVIN3 HSPB8 CCKAR TNFRSF13C VN1R1 NUDT8 ZNF414 LGI1 H4C2 OPRL1 TMEM170B GRM8 MYOM2 DPF3 SLC6A14 SPX CLSPN JDP2 GRIP2 RAD54L NOX4 PLA2G5 H2BC13 SLC28A3 RAB43 OLFML2A HAUS8 EYA2 SLFN11 CTNND2 CXCR2 LMNB1 ITGB2 TFPI PTMA DAW1 GCNA APOL6 DLGAP5 CRYBG1 TNF MAL C7orf25 TEDC2 ZNF366 FADS2 ODAD3 BTG4 CHCHD10 PLK1 IGSF9B DLEU7 ELL FBXO15 LSM6 CBX4 ZWILCH PGM1 PDGFA PPL GSTZ1 CALCR CTH RFWD3 WDR38 HECW2 MAFF PMAIP1 DCN SLC5A12 SPATA22 NHLRC1 ANGPTL8 ZNF763 SLC30A1 UNC13D AURKB MCM5 DNAAF4 CSPG5 C2orf72 PLAC8 ACTBL2 CCDC138 SAMD12 TESPA1 UNG RETREG1 CALHM5 SNX22 MSH4 ZNF585A PROM2 H3C11 UHRF1 POLR3K MAD2L1 STOX1 KLHL38 CHRM2 NCAPH2 CEP295 SNAP25 TRIM8 CCDC158 KCNK9 UCHL5 MIEF2 DCK SSMEM1 FOXD4L1 SMS FLRT1 TUBD1 TMTC4 TMEM154 FAAH VPS37D PUS10 PCDHGA12 CTLA4 RECQL4 FANCA LCAT ANKRD1 PLCXD1 EOMES ZNF20 SEMA6D PKHD1 MYO18A SLC9A9 PSAT1 PHLDA1 MYBPC1 VSIR GPR137C CFAP251 RBKS CFAP70 ZC3H6 PCNA CLTRN KCNK2 H4C12 PTPRZ1 GLT8D2 GMNN DONSON PLA2G6 HIP1R ADAMTS20 F12 DEPP1 ATP8A2 GINS4 TENT5D KCNAB3 TRIM7 PUS7 PSORS1C1 ADPRM PAXIP1 CAND2 DSN1 ALYREF MYO16 TNFSF4 FSTL4 TMEM86A PEMT ZNF534 ZNF738 CDT1 MSH5 MMP3 LYG2 MYO5B FHIP1B CFAP95 APOBEC3D PLN GLB1L3 IRX3 UNKL SERPINB5 HSPB3 ZNF93 PPP1R15A KRT7 CA12 PACSIN3 HCLS1 FAM241B PROSER2 CDKL2 TSC22D3 RELT BARD1 SIDT1 ZNF860 DOLPP1 NUTM2D ADO SAMD1 CMYA5 FAM178B TBL1X TAF7L MYO19 HPRT1 SLC3A2 CDS1 JHY HAUS1 JRKL OVCH2 PSG9 PNMA2 HMGCS1 ZNF519 TUFT1 PXK FSIP2 CLIP2 PLCXD2 MPP7 SLC6A20 SERTM2 ZNF469 TBC1D2 WDHD1 RIMS2 NECTIN4 BDKRB2 GCNT3 PLK4 ACSBG2 MAD2L1BP ARHGEF1 CYP4F3 ZNF19 CCDC154 CSF2 MCM10 BCAT1 C22orf15 CALD1 GABRG3 DDIT3 TTC9 CCL7 ANKRD31 ATP1A2 GLRB M1AP AMY2B PTPRR BTN2A1 SHLD1 KLHDC7B MNS1 ACSS3 EPHB3 DLG3 SPP1 LRRC37B GTSE1 MXD3 CCN6 H1-0 FYB1 RTN4RL1 HAVCR2 ESCO2 PRKAR1B SYNPO2 VWA2 CENPQ RAB39B LY6G5C ALDH1A3 ZNF571 TNFRSF25 CENPH ZNF613 KCNK6 H4C13 ARC GJB3 RPL3 DSG1 EXO1 HAPLN2 SLC26A7 CCNA2 TPRG1 ANKLE1 SLC25A34 NSMCE3 ACAN SCN9A SAXO2 H2BC21 ZNF420 OR7C1 ABCA12 FAM50B TUBA4A SASS6 CASS4 ADCK5 AFAP1L2 MAG PDLIM3 PCDHGA9 EGR3 RHBDL1 TEKTIP1 OIP5 SPRR2D SLITRK5 KIF12 TRIM13 FCGR2A CD53 GJA5
Column: media-2.xlsx-A101D-SYMBOL
Caption: 2580 genes altered with a change of more than 2X (1545 up and 1035 down)(**Supplementary data**)

Genes (75): ANKRD20A1 ASS1 PLA2G4C RSAD2 S100A5 ASPRV1 HTR1D SOX11 SEMA3G SPATA9 KCNA2 ALDH1L1 CD27 ELMOD1 SERPINB7 HUS1B RYR1 GPR132 PABPC3 CHAC1 TRIM48 LOC102725191 CHSY3 PRLR ANK1 CABCOCO1 CORO2B NAP1L3 RAB39B POTEF CALCR ACTA1 HLA-DQB1 NOTCH3 OASL AKR1B10 WNT16 OMP KRTAP1-5 HES2 HRCT1 SCEL SLC22A14 USP44 FCGR2B XCL1 IFI44L H3C8 TP53TG3D FRG2 LIN28B POTEI NEURL1 WDR86 STRA6 MAGEB2 ITIH6 VSTM2L DDO KIF26B SAA1 CNTN2 SKAP1 PRDM16 COL4A6 MYH15 ODAD3 INSC MYO7A MAT2A CCDC158 SLC10A4 KRT15 RAPGEF4 SLC35G5
Column: media-2.xlsx-Mewo-Unnamed_0; media-2.xlsx-Mewo-gene_id; media-2.xlsx-Mewo-SYMBOL
Caption: 2580 genes altered with a change of more than 2X (1545 up and 1035 down)(**Supplementary data**)

Genes (97): ZNF787 TLL2 RNPEPL1 GATA6 TIMP2 DTX4 ZNF282 BEND2 TRIM50 FOXK1 ARMC3 CLYBL ATP8A2 SH2B2 TNXB TPRG1L ADAMTSL5 POU2AF2 SND1 OR8B8 AGPAT4 TACSTD2 DLGAP3 NDUFS6 TRRAP SRRM4 C1orf115 ARHGEF10 NPHP4 SIAH3 PPP1R13B TBC1D24 ANTXR2 SYCP1 ANKLE2 PIEZO1 SPACA1 MFHAS1 FAM20C ADARB2 DNAAF5 NKD1 RASGEF1C WDR88 SBK1 FHOD3 AHRR B3GALT4 CLPTM1L KIRREL1 PBX1 TBXT TNS3 USP35 RNF17 CHST2 NAALADL2 FZD2 SNX8 PRSS36 DNAJB6 TRMT44 HDAC4 ANKFY1 PRKD1 ERICH1 TSNARE1 BHMT CPLANE1 AQP8 LAMP1 ARHGEF16 GLI3 BAIAP2L1 AXIN2 HOXA10 ESYT2 DGKI TWIST1 TENT4A SLC45A4 GLB1L2 EN2 DYNC2I1 CYFIP1 CCZ1B BUD31 PBX2 TAF4 KCNK5 SEMA4C SLC4A2 CCND1 CCL22 DENND3 GOLGA3 DIP2C
Column: media-1.xlsx-A101D-genes
Caption: between methionine and homocysteine in the methionine dependent A101D, compared to 1145 in MeWo (**Supplementary data**)

Paper: PMC10104025
